Source: Rummagene, which extracts columns of genes from supplementary tables. Genes are given as human symbols even where the study used another organism, and not in the table's order.

Genes (18): ADGRG1, ATP5F1A, BMP2, BRINP2, CREBBP, GPR20, HES1, KLHL10, LRRN3, MEIS2, MLLT6, MSX2, NCOA1, NFE2, RXRB, SOD2, TCF20, TRH
Column: v1.xml-Table_1-Gene_Name

Paper: PMC2921913
